Paper: PMC5156591
Source: Rummagene, which extracts columns of genes from supplementary tables. Genes are given as human symbols even where the study used another organism, and not in the table's order.

Column: v1.xml-Table_1-ID
Genes (23): CXXC4, DKK2, TLE4, FZD1, FRAT2, CTNNB1, FBXW4, SFRP1, FRZB, WNT1, WNT4, WWOX, DIXDC1, TLE1, WNT7B, CSNK1A1, AXIN2, SFRP2, RSPO2, WLS, FZD5, NXN, TCF7L2
